Paper: PMC12496166
Gene lists read by software from the paper's tables and supplementary files (Rummagene). Names were converted to human gene symbols, whatever the organism studied; row order is not kept.

Column: main.nxml-Table_1-GENE
Genes (21): FGF11, FGF12, FGF13, FGF14, FGF16, FGF2, FGF20, FGF5, FGF8, FGF9, FGFR1, FGFR2, FGFR3, FGFR4, FZD1, FZD10, FZD2, FZD4, FZD5, FZD6, FZD7
